Paper: PMC12250370
Gene lists read by software from the paper's tables and supplementary files (Rummagene). Names were converted to human gene symbols, whatever the organism studied; row order is not kept.

Column: ijms-26-06506.nxml-Table_1-Gene
Genes (8): FGR, FYN, GAPDH, HIF1A, MMP2, MMP9, VEGFA, YES1
